Paper: PMC9390878
Source: Rummagene, which extracts columns of genes from supplementary tables. Genes are given as human symbols even where the study used another organism, and not in the table's order.

Column: Table3.XLSX-Sheet1-DEGs
Caption: Click here for additional data file
Genes (134): COL4A5 JPH1 RAPGEF5 ELK1 KDR KLF12 E2F5 ITGA9 CD59 BAALC UNC5B MAPK10 FBLN1 CDC25A IL1RAP RTKN2 FAT3 PCDH17 NTN4 LRP6 HPSE ADGRG5 GJC1 ADCYAP1R1 ARL4C FAM234B SLC25A23 MAD2L1 ARNT2 FPR3 GLUL ARHGEF26 NOVA2 TRIM59 ERG NR5A2 SLC26A7 PDGFRB CACHD1 RASGRP1 SGMS2 TRABD2B SLC37A2 NEURL1B WNT1 KLF15 TSPAN18 AFF3 TNNI1 CLMN ST6GALNAC3 MMP16 HAS2 CCDC3 PSG4 MEX3A ADGRF1 RPS6KA2 TOX2 RASL10B GFRA2 CSRNP3 FGFRL1 CAMK2D CXXC4 ETS1 HEYL GREM1 FGD1 SALL4 GPC6 MARCKSL1 RAVER2 ITPRIP TMEM108 PDE10A MAMLD1 VSNL1 MYO1A OR51E1 MSRB3 EPB41L4A IL22RA2 ARL10 TRPC3 FYN DENND3 VAT1L PODXL TMOD1 RAD54B EPHA7 PTPRJ S1PR1 ZNF521 COL1A1 SULF1 FAM177B ADA2 NCCRP1 KCNA6 USP46 LSAMP VASH2 RUNDC3A FUT9 ETV1 LHX6 CLEC4E POLQ UNC5C EPHB2 CREB5 SLC6A17 TNFRSF12A ZC4H2 PHLDA1 SH3TC2 PECAM1 NMNAT2 ADCY7 SMAD9 EFNB3 SOX12 CDKN2B MT1F DMTN DNMT3B TCF19 RGMA KIT ATOH8 NRARP LRRN1
